Paper: PMC4490649
Gene lists read by software from the paper's tables and supplementary files (Rummagene). Names were converted to human gene symbols, whatever the organism studied; row order is not kept.

Column: 12906_2015_Article_709.nxml--Genes
Caption: Kit; Qiagen. cDNA was amplified using SYBR Premix Ex Taq and gene-specific primers (Table **1**)  Primer sequences used in this studyACCFASSREBP1cHSLPPARγCPT-1aHADHαLCADUCP2CYP2E1CYP4A11PPARαTNFαIL-6MCP-1STAT3SOCS3GAPDH
Genes (10): CCL2, CYP2E1, CYP4A11, FAS, GAPDH, IL6, LIPE, SOCS3, STAT3, UCP2
